Paper: PMC3622672
Source: Rummagene, which extracts columns of genes from supplementary tables. Genes are given as human symbols even where the study used another organism, and not in the table's order.

Column: 1471-2105-14-S5-S5.pdf-4-Unnamed_0; 1471-2105-14-S5-S5.nxml--Unnamed_8
Caption: causing genes of 16 multifactorial diseases that are linked to multiple genomic regions (Table **3**)  Top 10 predicted causal genes of 16 multifactoral diseases predicted by DP-LCCHLA-DQB1STK11EXO1CD1EIHHPRSS1BCL7ANCR2CHRNDANKRD12PEX11AMUSKIL2MYH2GHRHRLTB
Genes (16): CD300E F2 SHISA5 IFNA1 USE1 PTCH1 STK11 MTMR12 POMT2 FYRD1 FANCD2 TSC1 RFXANK HPN NSD1 NPY

Column: 1471-2105-14-S5-S5.pdf-4-Unnamed_1; 1471-2105-14-S5-S5.nxml--Unnamed_9
Genes (16): NTRK1 SIGLEC14 IL6 CHRNE CHRND NPY5R TUBA4A CCDC183 SMYD2 TSC2 BRCA2 APC EXO1 POMT1 CPN2 NCR2

Column: 1471-2105-14-S5-S5.pdf-4-Unnamed_2; 1471-2105-14-S5-S5.nxml--Unnamed_10
Genes (16): FBXO11 SIGLEC6 ATXN2L RAPSN FGFR2 CDKN2A MEN1 MPO CD300E PNLIP PLN MTMR12 CDKN2AIP GGCX CLEC5A SLC25A17

Column: 1471-2105-14-S5-S5.pdf-4-Unnamed_3; 1471-2105-14-S5-S5.nxml--Unnamed_11
Genes (16): NCR2 ANKRD12 CHRND EXO1 MYH2 GHRHR IHH IL2 STK11 MUSK LTB CD1E BCL7A HLA-DQB1 PRSS1 PEX11A

Column: 1471-2105-14-S5-S5.nxml--Top-10_predictions_for_each_phenotype_by_our_algorithm
Genes (12): PEX19 TP53 MC3R BSCL2 MPL PAH MARCO MLH1 ABCG8 NDUFV2 POMT1 RAG2

Column: 1471-2105-14-S5-S5.nxml--Unnamed_3
Genes (16): PTCH2 ATRNL1 UMOD SCGB3A1 TYROBP GLO1 RAG1 ETFB THPO BRCA2 POMT2 DHCR24 CHRNA1 RET CDKN2A ABCG5

Column: 1471-2105-14-S5-S5.nxml--Unnamed_4
Genes (15): TREM2 CPN1 RFXAP CHRNG SMYD2 DHCR24 PPP1R3A MC1R TYROBP HSPA4 AMPD1 SFTPA2 MSH2 PAH ETFA

Column: 1471-2105-14-S5-S5.nxml--Unnamed_5
Genes (15): PMS2 AGRP MAPT MC5R SMYD2 PDGFRB DOK7 RP1 SFTPA1 SHISA5 TYROBP IGF1R PEX6 RFX5 TREM2

Column: 1471-2105-14-S5-S5.nxml--Unnamed_6
Genes (15): SHISA5 ZFP91 PEX1 FBXO11 ESR1 ASIP PSEN1 KL VHL HES5 MAPT SMIM3 CFTR TREM2 HPS1

Column: 1471-2105-14-S5-S5.nxml--Unnamed_7
Genes (15): IL2 FANCE FAABTP ZNF227 DHCR24 HPS4 CHRNA1 MC2R SIGLEC14 PEX12 B2M FBXO11 MTM1 SMO IFNGR2
